Source: Rummagene, which extracts columns of genes from supplementary tables. Genes are given as human symbols even where the study used another organism, and not in the table's order.

Genes (10): ALB ANXA5 CASP3 EGFR ESR1 HSP90AA1 IL2 JAK2 MAPK1 SRC
Column: v1.xml-Table_2-Core_Target

Paper: PMC13698023
